Paper: PMC9254501 (part 3 of 9)
Gene lists read by software from the paper's tables and supplementary files (Rummagene). Names were converted to human gene symbols, whatever the organism studied; row order is not kept.

Column: mmc5.xlsx-AS_events_s2_vs_s0-s2_s0_A3SS_significant
Caption: Table S5
Genes (1961): GPRASP3, NPC1, ACSL3, P2RX6, XRRA1, ACIN1, RBM12B, CERS4, SEC63, ARFGAP1, DPY30, PYROXD2, CDK10, MYEF2, DIAPH1, NFKBID, CCDC78, ZNF778, CLTCL1, ZFAT, IRAK1, RCAN3, ANKRD54, PDPK1, DLGAP4, CETN3, POMT2, DLST, GPCPD1, MAP3K9, CLK3, ADGRB2, ESYT3, RABEPK, NOXA1, RCC1, BPGM, TLE2, DONSON, DCLRE1C, SMC6, NSUN2, MIF4GD, PTBP2, MED15, AXDND1, SLC35D2, ZNF780A, UBE2E3, ZNF653, ODF2, RAP1GAP, SIL1, CCDC14, DRP2, ERAL1, ATP11A, NFATC3, CALD1, PELI3, TPGS2, PABPC1L, ADAMTS16, ITSN1, PCBP3, ZACN, ZMYM5, BCAS3, FBP1, LRCH4, PIGX, RUFY2, KMT5C, PTPN21, CENPT, FRS2, NAB1, ARSA, PROSER3, RAB11FIP3, PHF14, EDC3, AKAP11, PRX, NTRK1, ZNF189, HSD17B4, ENTR1, PIMREG, PLEKHB1, RYK, ZBTB20, ITGA7, CEP131, EXTL3, FKBP10, BAG4, QARS1, COX6B2, CDK11A, CEP57L1, NME3, ULK2, IRAK4, MFAP3L, FKBP7, FBXL13, GABPB2, PLAGL1, ARIH2, FBXL2, NCOA3, ABCG1, XPO1, IL24, MPI, C1QTNF12, NECAP1, ZSWIM7, SYNGR4, AP2B1, USP21, DCAF6, ABCB4, FBF1, SEMA3F, TCEA2, DCHS1, CAPN7, CFAP119, MARCHF7, FAHD2A, TRIM45, PBRM1, IL17RC, ZBTB21, PEAK1, CROCC, C8orf58, ZNF592, NR1H3, ZNF638, ATG4D, MUS81, ZFAND5, SLC16A14, B4GALNT1, MTMR2, MFGE8, NAP1L4, INTU, FCSK, STRIP1, FYN, BCLAF3, ANK1, ASCC2, STARD9, CEP250, AIFM3, LRIG2, ANKRD17, ADAM11, L1CAM, RPP38, LTK, CCDC126, ABCB9, CCDC120, ZNG1B, SGO1, PLEKHN1, MUC1, FMR1, ZNF493, FOXM1, NBPF14, MYEOV, KDM1B, FAM131B, PALB2, MAPK6, P4HA1, STEAP3, IMPA1, DNM1, METTL21A, OBSCN, LRRC23, PDE1B, PRSS27, RAB26, SPTSSB, NUCB2, TSGA10, SHMT2, HMGN2, MEGF10, TNC, TIA1, KSR1, FAM149A, FAM219B, ZNF512, C3orf18, SLC25A36, RELCH, UBE2V2, ZSCAN32, GAPVD1, SLC26A11, MAP3K3, ATG9A, AGAP6, ZFAND2B, SYNE3, CSRNP2, CLCN6, UBR7, COLEC11, RPS6KA3, RIMS2, CAST, DNM1L, OSBPL9, FBXW5, ARRB1, CDC42, GPR161, MED13L, GGA3, CCDC43, ZNF483, PLCB1, TMEM14C, PLA2G4D, TADA2A, ASB1, GPR153, GSE1, CEP41, TARDBP, WNK1, DRAM2, SNAPC5, TVP23C-CDRT4, PXN, NQO2, UQCC1, SLC66A2, RTN2, LOC102724159, UBXN11, TRPV6, UBA52, MRPS28, KAT6A, MYO15B, HAX1, PPM1N, ARHGAP9, RPL41, MT1X, JAML, SKAP1, BLOC1S5, TMEM139, WHRN, MAPT, MPST, EMSY, AKAP10, DLG1, LSM14A, CC2D2A, MAP2K4, SOX13, GIGYF1, ZNF628, TBL1XR1, GTF2IRD2B, ABLIM2, SNU13, PMS1, SERP2, IL4I1, TANGO2, DEPDC4, IL16, CCDC142, FASTK, MAPK12, EFHC1, NDST1, CHD6, CRAMP1, PPCDC, SULT1A2, ARNT, RIN1, MCTP2, SHF, CEP290, KRI1, ARMH3, CENPK, AUP1, DDX60L, RIPOR1, TMEM259, ETF1, METAP1, ZNF860, P3H3, ABL2, RNF19A, SEC61A2, RFNG, RAD51AP1, MAMLD1, MYH7B, HMGA2, VPS13D, ESRP1, SPAG5, ILF2, HNRNPC, NDOR1, MR1, PLD3, WDR20, SUOX, ERCC6, VDR, ZHX3, IL1RAP, USP33, DDX46, RABL3, BABAM2, CDK5RAP2, GGA1, CTTN, SARAF, DUS1L, TBX18, ABHD14A, NAA60, SH3BP1, ALDH3B1, PEA15, MAPK8IP3, ATP6V0B, ZNF155, ARAP3, RHBDD1, IL17RA, ZHX1, LUC7L, IMMT, SNF8, MBTD1, KRABD4, CEACAM21, TMTC1, ELP2, TNS3, LOC102724594, TCF7L2, NLRC5, SNX17, PFAS, EAF2, DUS4L, AFG1L, ANO4, IRF7, GGT5, GOLGA8B, IQSEC2, PCNT, USP28, ZDHHC4, LARP1B, ZNF566, SLC17A9, DPP3, PLP2, MAPK1IP1L, GYG2, CCDC66, IFI27L1, FOXK2, DEPDC5, CHCHD6, LYG1, IDUA, UQCRH, FBXW7, BMP1, MBD1, NMB, ST3GAL3, CNTRL, TNK2, ERFL, PHF1, SAT1, SQLE, PPP2R1B, PLCD1, STING1, PTPRZ1, ZDHHC11, PLXNB2, FAHD2B, GPR155, U2AF1, C2orf42, PKD1L2, UROS, AKNAD1, PCSK4, HYAL3, TATDN1, FAXC, IQCH, NT5C3A, SFXN2, ICA1L, SLC39A11, ACOXL, ADAM8, CDHR3, ALS2CL, NHSL1, GPAA1, RPL23A, SCARB1, ZNF707, GNG5, IRF5, TCOF1, WDR41, UBN2, CFAP73, PLK3, CASP8AP2, MLKL, DRG2, CDKL2, PRKCE, TCFL5, CCDC18, CEACAM1, EMID1, ABTB1, EHMT1, CANT1, NAPB, PPARA, KLRG1, PRXL2B, CCNJ, RPL17, TCF25, EVA1A, HMGN1, CARNS1, ATXN2, PRKAR1A, RUNX1, CAMK2G, ZNF384, RFC5, FKRP, SYTL1, CHD3, HNRNPM, PAEP, ASIC1, FSCN2, ZNF12, NFATC4, ATAD2B, GLI4, GALNT6, CIZ1, ZBP1, CNDP2, HACE1, PHPT1, FHIP1A, TBC1D32, CDK20, EPOR, THAP9, ZSCAN26, CEP63, ENOSF1, ITPK1, DHRS3, NSUN4, CYP4F2, RAD9B, SCART1, MEI1, NME6, CCDC157, PFDN5, RBKS, PTPRH, MED12L, ADAM15, FXYD6-FXYD2, RAB3GAP1, EIF2A, PLA2G7, CARS1, RWDD4, STAG2, RLBP1, SLU7, DHX30, ZNF17, ZNF708, TREH, TPCN1, UBOX5, IFI27, ZNF320, SUB1, STAU2, LRWD1, PBX4, P4HA2, NVL, ANP32B, OSBP2, AHDC1, CSF3, RPL22L1, HDAC7, PICALM, PSMD13, STARD3NL, IRAG1, ACBD5, AP1G2, DSC2, CEP44, APBB3, TRPC1, ATP2C1, ATP2C2, MOSPD1, CDR2, SHBG, SRR, GPC2, GLB1, JADE2, PYM1, SPNS1, ANKAR, DNAJC27, NECAB3, ATP13A3, ATP7A, XPO6, DDX42, SAMD13, PRDM11, ESPN, CLOCK, RHBG, S100A2, ZSWIM8, WDR90, TRIM28, ARHGAP4, IKBKG, KANK2, DCAF10, DOCK11, MEMO1, OSBPL8, RNF121, FNIP1, BCL7B, MYO1F, NSMAF, NDUFS8, TEX15, IVNS1ABP, AMT, HADH, FAM156A, ARHGEF39, PANX2, SLC22A17, KYAT1, NDUFAF7, PTK2, RAD17, ARB2A, SYNRG, ANKRD10, GEMIN7, YY1AP1, SHFL, MIB2, IRF3, EI24, CIAO3, PTPN4, DMXL1, TUBGCP6, CLK4, HSF4, NBPF15, NCOR1, MED20, RPS24, ZNF783, ADSS1, EEF1D, CORO6, YAP1, ARHGEF11, ZNF121, ZNF214, MAP3K1, GSN, SEPTIN7, FAM229B, TRPT1, SCAPER, NDUFAF6, EMC10, ARRDC1, DSG4, IKZF4, MARCHF8, TOP1MT, RSL24D1, NCSTN, PATJ, AMZ2, AKT1, FRMD8, PHF7, ADAMTSL5, NUP98, CEP162, EVA1C, CCP110, SPTBN2, NAP1L1, ECHDC2, TCF3, BMAL2, PPP1R12C, MLST8, TMBIM1, GTF2H2C, AKT1S1, GAS2L3, SEC16A, CAPN15, FAAH2, NAGK, ZBTB49, HMGCS1, CCM2, ZNF619, SERGEF, CCDC191, CMIP, TEX22, GSR, AKR1E2, CTSH, MPHOSPH8, PRUNE2, FBXO38, PLOD3, AP3S1, FAM3A, ZNG1C, AMPD3, ZNF41, KCNG1, KCTD17, TMEM52, ZNF341, ZNF385B, ZNF280D, VIPR1, TSPYL2, TMX3, INO80E, RLIG1, DNAAF5, SCRIB, TPCN2, HAGHL, BBS5, DHDH, GOSR2, NIPSNAP2, SLC10A7, OSBPL3, BCL11A, TSNARE1, CSNK1D, NSMCE2, TTLL13, STOX2, MATCAP1, ZNF839, FBXW10B, SLAIN1, SBF2, GABARAPL1, ZNF605, SLC67A1, RASGRP3, ZNF395, CEACAM19, STYK1, PAFAH1B2, PGAP1, EMP3, GIPC1, SCHIP1, PPIL6, E2F6, ZNF322, SAXO4, PAX6, ELAVL1, SLMAP, NLRX1, ELOC, MRPL55, EPHX2, STMP1, GOLGB1, RTKN, MAP3K7, MNMIP1, PPOX, MGA, TMEM229B, DPP7, SMC4, BTN3A3, TMEM106A, NEK5, SDHA, LGALS3BP, DDHD1, PPIP5K1, ZKSCAN3, IL12A, POLR1B, PMFBP1, CCDC150, MECR, NPHP1, ZNF618, DCUN1D2, CD163L1, PLEKHB2, HDGFL3, PIGL, TCTN2, TARS2, HMGN3, ZSCAN5A, DCBLD2, TCEAL1, HSD3B7, RHCG, PPM1K, DOCK9, B4GALT6, HMBOX1, CEP70, TOP3A, FRMPD1, RBPJ, PRR5, SEMA4F, GPAT2, ZFAND1, RAP1GAP2, ZBTB17, SRRT, ANKRD36, JAG1, SPIDR, CCNI, R3HDM1, DHX35, FAM156B, CLHC1, CLMN, RAB40B, ZNF772, NPM2, G3BP2, EXOG, N4BP2, CMC2, GTF2IRD1, TPD52L1, POFUT2, TMEM267, PAM, ZNF664, PUF60, IL4R, TSLIG1, HSPD1, PLA2G15, SPOP, NCOR2, SLC6A6, ACAD10, WARS1, SSH2, GEMIN2, PUS1, ELP4, THNSL1, PIGT, HEXD, ACAP1, CTBP2, PLAG1, CASP3, THOC2, BCL2L11, CELF1, ZNF821, LIMS2, PYCARD, PFKFB1, GRINA, ELMOD3, FBXL6, PAX2, KIF1A, LRPPRC, CATSPER2, EBF4, STXBP6, TRIM16, ETV7, RUNDC3A, GALK2, ZEB1, SGK2, ZFX, DZIP1L, CTDP1, ZNF7, IGFN1, GPR162, ICOSLG, ADAM22, OSBPL7, TAF1A, CNOT9, MMP20, TULP3, ZKSCAN5, ASAH1, CSPP1, CALCOCO1, EME1, TTYH3, CRISPLD2, FOXRED1, ASAH2B, CDC25C, COL6A2, ZNF527, QTMAN, SH3BP2, MBOAT2, MYO15A, FHL2, PER3, GUK1, PCK2, ADGRL1, RHPN2, U2AF1L4, CCDC88A, PNPLA7, ADAMTSL2, VWA5B2, TNFRSF19, NR4A3, TINF2, DYSF, RC3H2, BICD1, RNFT1, AGAP4, STAG1, NSRP1, MPC1, ANXA2, DDX47, PSMC6, SLC68A1, PDSS1, BCLAF1, JADE1, ETFRF1, R3HDM2, SEC31B, MICAL1, SLC37A1, EOGT, TRMU, PKD1, ASL, BABAM1, DNAL1, UBE2C, BCAP29, KIF9, CFAP44, ANO6, SERPINA1, ANKRD36B, TRIM54, TSACC, KIAA1671, SETD2, DYRK1B, MPPE1, SORBS3, IFT52, TLN2, ZNF141, TIMM9, ATP11C, ARID5A, VAPB, NUDT2, SPEG, BAZ2B, DNAJB2, RAPGEFL1, ACVR2B, CATSPER3, FGD5, SORBS2, UAP1L1, FBXO44, ZBTB38, ZNF446, SMC2, EIF4E, SLX9, TMC8, CAB39L, EEF2K, MRNIP, TSPOAP1, PTGES2, PATZ1, NARS2, UBXN6, ARMCX5, HACD3, MBD6, SEPTIN2, FAM186B, DRC8, MTMR10, CEP295, MEIS2, MYO5A, SPOCD1, LRRC51, ACP1, UFM1, ITPRID2, INCA1, HSD17B6, NME7, TMEM44, NAT9, ALKBH2, SLC25A19, NRDC, UCK1, CCDC74B, ABHD12, GPHRB, NOS3, ANKRD13D, PRMT5, PARP8, ILF3, TBC1D4, NUDT13, XPO4, MFSD8, HOXA3, DPP9, SH2D3A, LRRC20, HIP1R, ST6GALNAC6, SNUPN, WDR73, UMAD1, ELAC2, ZNF429, SAMD4A, NAV3, DNASE1, NAE1, SUSD4, SNX21, DRC3, HDAC10, C2CD5, ACACB, AKT2, CIITA, QRICH1, MMP17, MAPKAPK5, ATXN2L, TGFB1I1, ATG2A, CD99L2, MACF1, VPS37A, SPAG4, B4GALNT3, GMPS, DDX17, RGS19, TMEM14B, THOC6, PRR13, KATNIP, DAG1, AAMDC, PSMA4, SELENBP1, SAMD10, ALKBH5, ZNF419, STRADA, MICAL2, HM13, RWDD2B, MTHFD2L, CUX1, ELK3, SP100, KIF13A, NCAM1, MACC1, ATP6V1B1, PRPF40B, CNOT1, PRR5L, PCMTD2, ZNF3, DHRS12, ANKLE1, ZNF26, DOCK6, RABL2A, AMPD2, CLN3, KLC2, DENND10, PGC, NDUFAF2, SLC37A3, MAPK8, CLDND1, IP6K2, ABHD11, MAK, TMEM268, RAD21L1, COL13A1, BTBD3, ZBTB37, PHB1, ANGPT2, USE1, RBFOX2, MEGF6, FUT8, EYA3, BRD4, PRDM16, STAU1, CARD8, NR4A1, PPP6R2, IGSF9, RAD18, ALOX12B, CEP192, UBE2Q2, DISC1, ANAPC11, IKBKB, SLC17A7, MARCHF6, ZNF74, MIMS1, CPXM1, FBXW10, POU6F1, TTC39A, EXO5, DUSP22, TCIRG1, ARHGEF28, SLC4A7, RRN3, ABCC1, DENND6A, TPRA1, ZNF552, RELA, HCFC1R1, RABGEF1, MEF2D, DMKN, NDRG4, TMEM143, FASTKD1, TRAPPC2L, FBXO10, SBNO1, FOSB, LCA5L, ABCB7, CCDC92, ZNF140, P4HB, KIF12, BANP, CDC42SE1, RNF19B, DNHD1, LGMN, ZNF641, KANK1, CTNND1, SLC38A9, DLG4, COBL, MSTO1, FGD3, SREBF2, NUP214, MANBA, RBM42, COPZ1, CPSF4, ELF2, ARMC10, PARP16, SMARCA4, NAA16, ITGB1, LGR6, USO1, GRN, CBY1, PLCB4, ALS2, KIF27, ELOVL1, VCPKMT, SCML1, HARS2, TOGARAM2, RTBDN, WDR91, WNK2, ACTG1, MYO5B, EFHD2, PIGF, POLM, HSH2D, NIPA1, ZFP30, DOCK5, RNPC3, MCM8, NADK, SEC14L4, MRPL9, TKFC, PCED1A, ZNF133, YPEL4, RPS6KC1, TMEM191C, BFAR, HPS4, IFTAP, TMEM116, SMARCA2, TEAD2, YPEL3, XRN1, METTL27, NEK11, PDP2, MARK3, ZDHHC1, GTSE1, TEDC1, CYB561D1, CCNL1, CACNB4, GCDH, PJA2, MCTP1, CARF, ROBO3, IFT20, ATF7, RNF126, GATAD2A, MFHAS1, AP4B1, SPATA6, MCMDC2, REPIN1, ARHGAP27, IBTK, ZNF83, CCAR1, UBTF, APEX1, MIER3, OPTN, RIC8B, DGKZ, ARHGAP32, KLHL24, TNFRSF25, TRIQK, GPR107, PDE9A, TBC1D1, WNK4, GNPDA1, KANSL2, GLS2, DZIP3, PPP1R12A, BAIAP2, TSPAN31, GIGYF2, COL27A1, OFD1, RSRP1, CREBZF, MEGF8, ZNF559, SLC35F2, MMAB, HSDL1, TPM2, CRLS1, BCL9L, AZIN2, EML6, MZF1, BRPF3, RSRC2, CNTROB, OGDHL, METTL4, CFAP69, MAST4, TDG, CACNA2D3, ZNF736, PGAP2, TTC31, OTUD5, IGHMBP2, DEDD2, FBXO9, TRMT2B, AK8, PCNX3, SLC29A1, EZH2, ATP2A1, SLC35D4, MYO18A, TARBP1, PLEK2, ST3GAL1, ERI3, ARL1, THSD1, RALGPS1, ITPR1, SMTN, CASP8, ZCCHC8, RNF216, RHOA, PORCN, REC8, CREM, SYMPK, MCOLN3, ZNF444, ARFGAP2, SLC52A2, FKBP14, TEX264, PHC2, SMG7, ATPSCKMT, CNOT2, FIP1L1, NRIP1, NLRP1, PRKCZ, AANAT, RDH5, SMPDL3A, ZNF333, MAP3K4, DIP2C, AP1G1, TMEM219, ZMYM3, ZNF346, BTN3A2, LRRC37B, KLF7, STAT2, UCK2, GLMP, AGPAT3, USP8, MDM4, SUCO, DPAGT1, HINFP, LIN54, PRKG2, APOL3, TCEA1, AGFG2, OBSL1, TMC6, CLIC5, CENPO, LMAN1L, BRMS1, HPN, SLCO4A1, TTC39B, SUN1, CALB1, RPS3, CCDC93, TIMP1, ISYNA1, BCS1L, CYBC1, RASSF5, NUMA1, TECR, TSLIG3A, IMP4, PKP4, FNBP1L, RAI14, ADAMTS19, SH3YL1, KMT5A, PPP1R13B, RNF8, CD44, ERAP2, PPIA, THNSL2, ZNF627, ZNF138, TMEM176A, HNRNPH1, COL9A3, ZFPM2, FAM13B, BTNL9, SYPL2, SFXN5, IL11RA, GNAS, SAXO2, TADA3, KIAA0040, RTCA, ZNF226, CRAT, MATR3, BBS9, DOCK7, BRD10, NASP, ZNF808, MYO1B, ZDHHC20, ENPP5, PLEKHA7, STEAP1B, MED16, SLC1A3, USP40, SLC45A4, TMEM45A, RAPGEF2, ATRNL1, XRCC3, PLXNA3, ZNF207, THAP6, SS18, HMGA1, ZNF385A, UBE3A, SDCCAG8, TTC23, SCLY, AURKA, NCKAP5L, PTPN13, TRPC4AP, TLK2, FAM81A, FLNC, DGLUCY, PSME3IP1, GLB1L, BCL2L12, DMGDH, EEF1AKMT3, FRMD6, VPS53, SENP3, CYB5R5, ZNG1A, RANBP3, HRG, ARL14EPL, SLC25A14, SEMA7A, NOD1, ZDHHC16, ABHD2, ERBIN, COPZ2, SPACA6, CCDC30, MOB3A, GCOM1, TXNDC16, ABCD4, OGFOD2, KYAT3, PAQR6, NDEL1, NYAP1, WDFY3, TSPAN9, SLC25A17, MIA3, ZNF185, BIN1, SCARF2, ALG13, FBRSL1, PACRGL, PLA2G6, LAMTOR3, AXIN2, BAHD1, PISD, PIGO, FAM193B, SFI1, APEX2, PTAFR, TBC1D15, TMBIM6, MAPKAP1, MPV17, BOC, BTBD2, MPHOSPH9, HNF1A, CACNA2D4, OR51B5, SLC43A3, BTD, MRPS25, STXBP1, FLVCR2, ANKRD13C, ATP5PO, GRB10, CLK1, MINDY1, ZNRD2, HSD11B1L, FRYL, DPY19L3, COL16A1, DNAAF4, SLC20A1, HELZ, ZNF273, RACGAP1, DGKH, MOSMO, LIPE, LCN10, JPT1, FCGRT, ZNF496, CD72, PPP3CB, ENTREP1, DNAH6, WASHC2C, SERF2, SIMC1, RNF146, ADAMTS14, ZNF551, SCN8A, AUTS2, MARK2, THOC5, ATXN1, PTK2B, PLEKHH2, SLC9B2, RPS15, ALKBH8, PABIR3, ARID4A, INTS4, ZNF530, MIGA2, CAMKV, ZNF250, TUG1, NEDD4L, HERC2, ACACA, FAM135A, TEDC2, EPN2, B3GALNT1, TATDN3, CPLX2, TROAP, EPN1, DNAH14, NTRK2, ZNF706, MRPL43, ZNF45, FKTN, GFRA3, ITGB7, RFX1, TC2N, WDR62, ZNF749, ZNF213, TMEM117, KIAA1191, ST7, CACNA1F, NMNAT3, PHB2, STEAP2, ZC3H13, PPM1J, ADCK5, SYTL2, PARN, CUZD1, EPB41L1, LASP1, CTSA, ZNF383, GLT8D1, TBC1D9B, PRPSAP2, SSBP2, FAM184A, PPP1R37, SIK1, LYPD6B, ALDH8A1, MYO9A, C1QTNF6, DSN1, GDPD5, ENGASE, PCSK6, METTL5, CD151, TLK1, CBLL1, ANXA11, HEMK1, CA5B, NIT1, SBNO2, OCIAD2, TONSL, SH3TC1, SNX11, ZNG1E, FDXR, PSTPIP2, CCDC17, SCNN1D, TMEM87B, BECN1, PRKCSH, FAM228B, MAP1LC3B2, MPZL1, MVD, DNAJC17, METTL25B, ADAMTS17, EDA, ADGRG2, TRAPPC6A, TINAGL1, NAA20, SLC25A23, LMTK1, SEC31A, MAX, ITGAX, MMP24, PXYLP1, PGPEP1, SYCP2, NPIPB5, DDX55, PADI1, ADARB1, DEK, LEKR1, GATD1, CS, LMF2, SUGP2, TNRC6A, DCAF11, TMEM175, WASF1, UBE2K, BTN2A1, CPLANE1, CFAP97, EXOSC9, RFESD, SSBP4, NPAS1, GGT1, RAD9A, TPP2, SCAMP5, ERBB2, NPHP3, ZWINT, CIC, TBC1D5, PDLIM2, HIVEP1, ZGPAT, SEPTIN11, EEIG1, BMAL1, SORBS1, ATG12, YAF2, PSPH, YPEL5, TNRC6C, POT1, SHKBP1, MOGAT3, BOK, ING4, KLHDC1, SPATS2, PYGM, TTC29, S100A13, LRRC8E, CCDC74A, KRT80, TMOD3, LTO1, OCEL1, CEP170, INO80B, DLEC1, ASXL1, GFPT2, UPP1, ULK3, TACC3, GBGT1, MTMR11, USF3, GLS, RBM27, BUD23, CARMIL3, TMEM147, PIDD1, COLGALT2, B4GALT4, CCT7, SCAF11, BKGD, EPSTI1, GPR137, ATP1A3, IL17RE, GCN1, CCDC24, PRDX5, PPP4R4, RAD52, CES2, LMLN, SLC26A4, CAP1, PITPNM2, THBS3, TDRKH, SCGB2B2, RFFL, NFKBIZ, SON, RGL3, PRRC2C, ABCC3, RALY, ADGRG1, RGS12, ZNF518A, MROH8, MARF1, HYAL2, CHID1, TMEM161A, IGF2BP3, SEMA6C, B3GNT4, MAGIX, CENPE, PCBP4, PILRB, TUBD1, RNF13, PLEKHG4, TUSC2, HMGB1, TOP6BL, EVPL, CSAD, IFNLR1, NCF1, ZNF254, CDK5RAP3, SGSH, APBB2, PCGF3, NEIL2, PHF21A, EMC9, CEP164, REV1, AK9, EML5, MED24, NEBL, TTC1, MST1, EIF3E, FRAS1, PARD6G, CHFR, CYP4F3, WBP1, IL15, PRKX, ABLIM3, BCAR1, ZDHHC24, TRAPPC13, PLEKHG2, SCMH1, ABHD12B, MAPK11, ANKRD11, GTPBP1, EIF2B1, SYT7, HEXA, ZNF559-ZNF177, CYTH2, RPL3, IQCK, CCDC163, TMPRSS4, SLC3A2, SH3PXD2A, SPATS2L, ZNF266, RMND5B, DRC4, MRPS6, BDH2, AFDN, BCAS4, ZFYVE27, SLC38A12, FAM227A, FOXN2, BEST1, SLC44A3, CCDC68, RNF123, PRR11, TSPAN14, DENND2B, FKBP2, TMCO4, PLA2G12A, SLC4A8, ZNF562, ERMAP, UBAP2L, GK, ACBD4, TMEM230, MRPL48, EIF4A2, TMEM182, INTS12, EIF4G1, TRPV4, CASP4, PXK, TTLL3, CDK11B, SPSB3, CEP95, RER1, ZNF711, AMN1, ACYP1, FMNL3, ACTR3B, RNF213, SHMT1, PITPNB, ASNS, PEAR1, EZH1, ARPC4-TTLL3, KLK8, SSC4D, ZCWPW1, CHPT1, RTF2, RPRD1A, SETD9, NUP93, C8G, TBCD, KIRREL2, ARF4, EOLA2, HIPK3, KLRC2, LRRFIP2, KLC1, RTN4, ZDHHC17, NAF1, GULP1, PLS1, MBNL1, TMEM62, SPIN1, DNAJB4, TFR2, LPP, PSMD11, REXO5, RAB24, NIPA2, HDAC11, FBLIM1, WSB1, CKMT1B, NDUFS1, GSTO2, TIMMDC1, ZSCAN25, ANKDD1A, NKD2, CC2D1B, NT5DC4, RNF185, CDIN1, CDKL1, IDNK, ANKRD26, TRIM32, NFAT5, ANKMY1, GLYCTK, ZNF202
